Source: Rummagene, which extracts columns of genes from supplementary tables. Genes are given as human symbols even where the study used another organism, and not in the table's order.

Genes (6): ATM ERCC2 GSTP1 SOD2 TGFB1 XRCC1
Column: 1748-717X-7-65.nxml--Gene
Caption: GSTP**1**  SNP characteristics and populationATMGSTP1SOD2TGFB1XPDXRCC1

Paper: PMC3439287
